Paper: PMC3936700
Gene lists read by software from the paper's tables and supplementary files (Rummagene). Names were converted to human gene symbols, whatever the organism studied; row order is not kept.

Column: 1746-6148-10-46.nxml--Component_1
Caption: quantitative real-time polymerase chain reaction (qPCR) were carried out as described recently in detail [3**4**]  Characteristics of gene specific primers used for qPCRReference genesATP5BPPIARPL12Target genesATF4ATMBAK1BAXBRCA1CASP3CASP8CASP9DDIT3DNAJC3EDEM1HERPUD1HSBP1HSPA5HSPA8MSH2PDIA4RPS9WARSXBP1 unsplicedXBP1 spliced & unsplicedXRCC5
Genes (10): ATF4 BAK1 BAX DDIT3 EDEM1 HERPUD1 HSPA5 PDIA4 WARS1 XBP1

Column: 1746-6148-10-46.nxml--Gene_2
Genes (7): ATM BRCA1 HSBP1 HSPA8 MSH2 RPS9 XRCC5

Column: 1746-6148-10-46.nxml--Gene_1
Genes (23): ATF4 ATM ATP5F1B BAK1 BAX BRCA1 CASP3 CASP8 CASP9 DDIT3 DNAJC3 EDEM1 HERPUD1 HSBP1 HSPA5 HSPA8 MSH2 PDIA4 PPIA RPL12 RPS9 WARS1 XRCC5
